Paper: PMC6903450 (part 3 of 5)
Source: Rummagene, which extracts columns of genes from supplementary tables. Genes are given as human symbols even where the study used another organism, and not in the table's order.

Column: JCSM-10-1295-s011.xlsx-A-Gene_with_hypermethylation
Caption: (some CpG sites are annotated with multiple gene names and regions, Supporting Information, Table **S2A**)  Table S2. Supporting Information  Click here for additional data file
Genes (2256): CFAP57 NGDN TMEM204 LDB1 ONECUT2 TMEM214 ORC2 S100PBP WHR1 PSPC1 NUCLEOLIN FAM117B TRAPPC1 SPATS2 LEPROT MEX3A EEF1B2 ANAPC1 CLCN3 HDAC5 ZSWIM3 POLE3 WDR86 ARFIP1 MICALL1 FSTL4 TM7SF3 PEX12 COQ4 GPHN CREB5 EML2 PTGER4 ANKRD12 PRL RNF146 PANK1 KIF26A FIZ1 EIF3L G2E3 NDUFA2 PPM1K CD248 FICD EHMT1 SLC12A1 EXOC8 WDR41 CLDND2 SLC17A5 ZC3H15 CFL2 POU4F1 ZNF142 TSBP1 STAP2 PDK2 SHANK2 RPGRIP1L IQSEC3 TMPO NCOR2 EXOSC10 GRB2 PCDHGA11 NIN USP38 TLNRD1 SLFN5 P4HB SEPTIN9 APOL3 MAP3K20 CDH10 RYBP MCC ITSN1 CIDEA PPARGC1B POLD4 SELENOM IRAK2 PPP2R5A RASA3 ZNF506 CCT4 SCN8A WDR70 CRAMP1 NDUFB8 SDC3 SIRT5 NBPF1 HMGA1 RPAIN CCDC28B EMP2 CAMTA1 PINX1 PNMA2 SDK1 TBCK STX2 RTCA FIBP EXOC1 MAST3 THBS1 POLI PRR12 DTX3L PPME1 LCLAT1 EEFSEC TMEM41B JOSD1 NFE2L1 PRR3 SNRPB2 ASRGL1 CTDSP1 ADORA2B PIK3C2G SCD5 RNF40 NDUFAB1 C2orf42 CHAF1A GPRC5B NXPH1 NAT16 IPO4 ADISSP ARRDC2 COG6 RBM43 TUBD1 ATOH8 PRKACA NUP214 RIMKLB ENPP4 PPM1H CYRIB COXFA4L2 TRPM7 RAC3 C2orf69 SLC4A4 WDR5 PRSS16 JMY SLC35F5 UIMC1 ADCY3 SLC48A1 IFIH1 CREB3L4 OPRK1 ADRM1 RNASEH2C E2F2 COLEC11 HIPK1 DNM3 HEXA MAST4 CNOT6L IRX4 ETF1 CORO7 SEPSECS PSCA PSD TRIM45 NCAN ZNF618 CFAP210 RABIF OR4K14 GPN3 CEP126 ADAM11 ATRX CRIM1 GLRX PPP6C BRWD1 DNAAF3 LCOR AIMP1 GABARAPL2 KAT5 LAPTM5 DNM1 IL1RAP TPGS1 ELAC1 IP6K1 KRIT1 DDHD1 SMIM13 DCAF6 WDR82 CD96 GTF2E1 HMG20B POC1B TOMM34 HTRA1 POLR3C POPDC1 SLC4A2 ACTB GATA4 RNF166 ATG4B TESK2 MRPL46 RASGEF1B TAF10 UNG MYH9 AP3M1 HOXA4 DPP8 IMMP1L ALK HNRNPR HSPA9 TIMMDC1 SCGN SGK3 ZFP90 UBE2G2 MSI1 SUSD4 ACYP1 TOM1 MICB DGKA PRSS35 TYMP PKD1L1 GINS3 SRGAP1 VEGFB MACROD1 RAF1 RNH1 RIMS1 AMD1 ZNF2 PKIB LDLR MCIDAS EXD3 NR4A2 TP53BP1 ZSCAN25 MBLAC2 MAFF PIK3AP1 RLF GLB1L2 PTPRT PRAMEF5 ADGRB2 ITPR3 EIF3H PDE5A DIP2C CEP128 GABARAP RPRD1B HTRA2 FOXJ2 CLASP1 SIN3A LETMD1 USP28 MYL6 PSMG4 C3orf18 A4GNT RAD21 CALM2 DENR SLCO5A1 HELZ2 DHDDS CCT6B ZNF688 RPL10A TBX18 ERI3 WRAP53 ATP1B2 HPDL TRIM65 GALNT13 ULBP1 GLOD4 BROX ERBIN TRAPPC8 TNK1 KIF3B PEX5L CDYL COMP ABHD8 MAZ FBXO21 UBR1 HES6 RAP1GAP2 TMCC2 FGL2 TKTL2 KCNMA1 PLEKHG5 SHFL TENM4 TBR1 CRYM ZDHHC5 USP49 ITGB1BP1 ANO4 SYNGR3 PI4KA RNASEH2B OAF SEPTIN3 ITGB7 PCDHGB6 TSPAN9 CPA6 FASTK ARL5A PDE6D COQ5 TBC1D22A BCL11B PPP2R3A C11orf98 GPAA1 MTMR10 MDFIC ARID5B ZNF132 DRC11 ZBTB22 RNF31 MIMS1 CYP1B1 DROSHA RYR2 PNRC1 SPATA1 TMA7 NAA30 EPHB6 EWSR1 TKTL1 JADE1 LIN37 ACTN1 LTBP2 PEX11G RAB40C RAB15 NAV2 S1PR4 ZMYM1 PACC1 TAOK3 RNASEH1 H1-10 NIT2 RCAN1 NEUROD4 SRSF7 GTPBP1 PRICKLE3 ZFC3H1 ADA2 CCDC90B CCDC97 TYR SNRNP70 GPSM3 PARP14 CDKN2B PTCD1 APOC2 SOBP PPARA EBPL KIF9 SRSF4 RNF14 CANX PBX3 ITGAE NFIC OGDH MAK16 MRPL18 PTPRE MBP AHCYL1 MADCAM1 SPG7 CCDC85B PSMD1 RPS12 ACOX3 DPM2 SLC5A9 CFAP300 IFT38 SP110 MIDEAS KCNQ2 AK7 PHF21B CEP83 FXYD5 PCIF1 PRDM4 ARK2N YTHDF2 CRX TMUB2 UCK2 FEM1A NRG3 IDH3A LINS1 SNAP29 LYSMD1 NIF3L1 HSF4 GPC4 BRD2 DHX9 GPT2 KALRN ATP5F1A FAIM2 WDR7 TMEFF2 MCCC1 TTLL12 RASGRP3 SLC26A2 GPATCH2L PNISR UBE3A SLC44A3 RNF26 CFAP36 VPS4A PHACTR3 NKAPD1 MARCHF8 ARHGDIG CLCA2 PDE3B ZNF311 ZNF219 ANAPC5 TATDN1 RNFT2 PEPD MTRFR PFAS UBB SEMA5A PIH1D1 TCEANC2 FAM91A1 TOP1MT ZNF830 ERP44 JTB TRIAP1 IPO5 HNRNPA2B1 RPL8 TDRD3 TSG101 CACNA1F NTRK2 MYO1F DCP2 TXNDC5 TNFAIP8 ADAM22 ARLN SDHAF1 ZNF564 SETD4 GALC SYNGR4 ASB2 ZNF700 ZNF789 ADGRF3 TNFSF13 IGFBPL1 PAN2 PTCH1 POU5F1 BTN3A2 NOXO1 ATP2A2 SMTN LPGAT1 GFPT2 CCT7 CANT1 MMACHC MAP3K4 GNG7 ATP2C1 CD300LG ZC3H13 DGCR2 SMAD6 LAMTOR5 SNTG1 UQCRC1 SYCP1 TCAIM TMC8 EPHX3 TES DUT ZFP2 TCEA1 IL18R1 PMM1 HSPB1 AGBL3 FBXL12 YBX3 CPE GLYR1 DORIP1 TIRAP SLC22A4 ANXA11 BOLA1 TBC1D23 GMCL1 DOHH ZNF615 SAMD14 RIIAD1 CFL1 AIMP2 FKBP7 FNIP1 SERINC2 RAVER2 NUMBL FKBP1A CFAP184 COPE PNO1 YTHDF1 ZFP41 CCDC6 ANTXR2 TRUB1 KDM1A TAP2 GOT1 MPRIP PLEKHG4B MEGF6 GULP1 NPDC1 MYC MAN1A1 MRTFA PYGB CYREN BZW2 CYP4A22 BPIFB4 MAP3K12 MCM2 RBM15 ERN1 PSMA6 FBXO7 CCNB1IP1 METTL25 NDUFB1 ZNF385A BABAM2 ZNF442 ISCU DDX19B PRKAG1 ARPP21 FGF22 NTRK3 DUSP10 PIN1 LBH USF1 ADPRM PPCDC C1D IFNAR2 DNAAF2 VSIG4 SLC6A6 IZUMO4 ANKRD13D PAPPA TACC2 IGBP1 ADGRL2 FGGY SNRPF NMRAL1 LTN1 ATP5PO ESPL1 HTR2C STT3A RNF135 MEF2A CUTA VPS72 MTURN PDHX PARP4 TRIM9 SCAND3 SLC60A2 ISG15 PSMC6 ETFA PEX2 PSD4 PDCD11 CLTA WDR62 NCAM1 FRAS1 STX16 IP6K2 TDRD12 CYBA GOLPH3 PAFAH1B2 PCOLCE2 CD2AP CPLX1 TMEM156 PIGB TNK2 POLR1A OR4D10 TMEM254 ZNF24 ZNF200 STOM KHSRP HNF1A LRRC8D RCOR3 SACK1B ZNF649 CGAS NOM1 NDUFA6 PRUNE1 PEBP4 SMYD5 PNN NLE1 ELOVL5 MTERF3 CCDC102A COL11A2 GPR50 EGR2 METTL17 NDUFV2 ADGRG6 CIITA SOCS2 KRTCAP2 IRF2 HNRNPUL1 PSME3 DNAI4 GLI3 ATP2B4 CNPY1 TRPC4AP TACC1 TMEM126B HOXC6 SPDL1 PRELP MOV10 FLAD1 MAP2 OTUD7A CYP4X1 RHOT2 TFIP11 MRPS7 ZC4H2 E2F7 PIAS3 WNT1 RPL36AL PORCN PHF12 OVCH2 LHFPL2 PPFIBP1 ZNF575 LIPT2 MRS2 KDM5A DCAF17 ATP5F1C BAZ1A FHIT FGF19 ZNF644 KANSL1L HDAC4 USF3 OR1C1 PMF1 HAUS4 EFNB1 TMEM185B RHEBL1 CYLD PTGER2 PFKFB4 JMJD6 ARMC1 SRC ZNF614 DEPDC1B RABGAP1 GSDMD HSD17B1 LEPROTL1 FXYD1 FUT4 FZD5 PARP2 CYP19A1 UTRN SLCO3A1 TMIGD1 DTYMK DFFA ZNF324 RUVBL1 ERBB3 PSMD3 BRD8 CFAP298 CELF1 DAPP1 DDX21 SLC25A11 TMEM187 PCDHGA12 RPS21 CRYBB3 TPO USP5 USPL1 GPRIN1 UTS2B SCN9A COX16 NAA25 SSBP2 VEZT SLC25A45 CCDC28A ABL2 DDX47 P2RX1 PLXNA2 ZBED5 NARS1 RORA CALCOCO1 SRP72 FSHB CALN1 NFKB2 KLC2 WDR89 KCNAB2 TLN1 PIEZO2 SPATA6 CD37 AMACR DENND2B ARHGEF1 SPRYD4 HEXIM1 ZNF573 NINJ2 HAX1 TRIM59 IFT81 ARL4C WBP1 EXOC6B SETD2 HADHA POLRMT FLII SEPHS2 SEC11C C16orf46 PARN AKR1A1 IPPK WBP4 FDFT1 RYK BTF3 PRKCA RPRML DTWD2 QPCTL ELMOD3 PUM1 ZNF804A VPS36 SMIM14 PIP5K1B GFER ANKRD42 DSN1 TRABD DIP2B NUP98 PEX10 SKIDA1 PRMT9 ST3GAL4 ARHGAP45 PMS2 OGT ARMC3 INTS8 CEP152 GGA1 VAV2 TMEM80 TMEM53 DCBLD2 SAFB2 UCKL1 SQOR NPR1 MYNN EARS2 KAT6B AP3B1 POP4 PPP3R1 UVSSA DNAJC16 GABRE PCED1B ERICH6B TTLL8 TMEM101 CAV1 FKBPL PPM1N TPP2 CPT1B BTBD10 SH3PXD2A CISD1 RHBDD3 TMEM120A ANK3 EDC4 RPA1 ROPN1L IFNAR1 CRABP2 VWA7 COL9A2 SMARCD1 CDADC1 SZRD1 SKP2 PLXNA3 SPG21 TARBP2 CKAP4 NSUN6 FCSK PRDX5 CPNE7 TOMM22 P3H1 SLC10A4 RNF43 TTC14 ZFPL1 GNE UPF1 GOLGA3 PDE4C ATG4D ZMIZ1 KATNB1 LRP12 PHOX2A SLC37A2 NCOA5 KEAP1 NICOL1 SCIMP EXOC6 TAF7L SYTL3 DRC8 TRIM46 ETFBKMT H4C1 CREB3L3 CLSTN3 NUP35 MYLK APOC3 MVD SERPINA9 PCDHGA4 LIN52 ZNF174 CEP70 ETV4 SAP30L COPZ1 ENDOG CORO1A MAOA CLPX TMEM167B TRAPPC9 BFSP1 RERE ZBTB35 NPHP4 GSE1 SIAH1 ZBBX MYH13 DLX4 TBXAS1 TBC1D20 UGDH DDX49 DAAM1 RPP21 TNPO2 EYA3 LARGE1 STIMATE PPA2 RBM22 MAGT1 CACHD1 SAMD3 LRRC8B IRF4 DERL1 PPP2R3C HNRNPA3 CHRD DCUN1D4 RAB37 SNX2 MCTS1 TRIM35 CC2D2A DCN ARMH1 MNT CCNH PPARD SLC35B1 IFT56 IL6R TAF11 LRRC7 APCDD1L SCNM1 CLSPN ISOC1 PGPEP1 RPL13A POLR2C AVPI1 GPR68 NUP50 PREPL CD69 PPIE RNGTT SUCO ARF3 ZMYM3 SLC29A3 NFRKB M6PR HERC4 LRIF1 G6PC3 USP1 TRIM8 GUCY1A2 TTC13 ATP6V0A2 ORC1 PROCA1 UXS1 BAD FAM222A NPAT ARL6IP5 FKBP3 RPLP0 KRT38 CNGB3 TRPT1 CLU SRCIN1 REEP5 CEP131 SLC2A4 ARPC1B CCDC146 MTHFD2L NDST3 MOCOS ENAH FHOD1 GMDS CYSTM1 TRIM10 C1R ZPBP2 GPR61 EMC2 RAB1B NUDT9 TBC1D10C ATL3 SCGB2B2 ZNF365 SEMA4B HARS2 RUVBL2 PCDH7 SGTA RPRD2 POM121L2 TSC22D3 RNF103 ABCA5 RFC4 FAM219B TUB SMG6 MYCBP EXT2 TMEM203 CACNA1G LRRC32 STAT2 SYNGAP1 DNAJC18 HMGN2 SLCO1B3 USP53 EYS GALNT9 NCK1 U2SURP TOB2 SLC39A1 KHNYN ABHD11 BRPF1 ITGA4 MOCS3 HUNK CASP9 KANK2 TTLL3 KIF6 FANCA RMP64 PSME4 RWDD1 STAG2 UTP11 OR13A1 SPIRE2 ACTR2 NBEAL2 PAXIP1 PTPRM KLB MBD1 CCDC184 XPNPEP3 PLPP1 CDCA2 CELF6 CHSY3 MRPL57 KLHL25 NLRP14 PSMA4 TRPC5 METTL8 GMFB MKNK2 AKAP10 COPS4 UBA52 MRPL1 CEP350 PAFAH1B1 RAB7A HSPA14 DIABLO SLC26A11 DOK6 RFT1 SESN1 ING3 GRK2 RDH11 NXPH3 CAMK2D TSEN54 CTC1 SFT2D1 ACAT1 UNC5B MDGA1 SERPINA3 CDK9 CARD19 B9D2 FKRP MTX2 ASB17 NOP16 UFC1 HMGN3 C9orf72 DDX20 DOK4 COG7 PHACTR4 HOXA1 KLHL6 INS-IGF2 IPMK GH2 ZNF467 CASP8AP2 WDR90 IER2 BUB1B ZFYVE16 FLOT2 ASB8 MAX ERLIN2 RRM2B CBFA2T3 BLCAP PC FAM161A SYT1 LYRM7 PALD1 KDM4B PAX7 TAPBP UBAC2 EIF4G3 ITGA9 TSGA10 TSC2 PTRH2 SLC35H1 PTPN13 CCDC163 SLC22A23 ASCL1 MND1 SH3BGR CRBN PIGL ANKRD37 SLC15A2 FOXP3 ACBD5 RNF128 ZDHHC7 H3-3B PRDM5 CTSO EGLN2 ZNF423 VPS37C RBMS1 TRAK1 TIMP3 MCCC2 HPSE2 ELOF1 PDIA4 ITPR1 MUSK PNPLA6 RP9 WWP2 ACSL1 LRRC47 ISYNA1 DEDD2 CDK8 AUH ZNF410 COA6 DCBLD1 TSSC4 PLIN3 CSTPP1 EFR3B RASGEF1A CSRNP3 TUBA8 TENT5A TAGLN2 TRIM44 SEMA6A TRAF4 LIPT1 KPNA3 H2BC9 TTLL11 CARD11 KICS2 AASDH BANP CRYBG2 DYRK2 PCDHGB4 RAB3IP ASAP1 BBS7 TGFBR2 RPS3A TRUB2 PRPF38A MRPS12 SEC63 ATP13A1 PYCR2 KRT36 ZNF395 RIPK2 CNTNAP2 SLC39A8 CDC42SE2 NOTCH4 CENPT GPNMB IVD PLAT PDK3 GABRB3 GLCCI1 WDR64 KIAA2012 GRPEL2 SEMA7A RGS2 KCNN2 C3orf52 PPP1R8 TOMM7 TRPC4 PLCD3 NRARP STAT4 ECHDC2 HMGN1 ANKRA2 MCM5 PYCARD GEMIN6 LYRM4 TRERF1 PLLP FAH C1QL3 SMAP1 COPB2 CAMKMT EIF3A CYB5A VDR ATP23 PROK2 TRIM25 ATP1A3 DNAJB5 PCDHB9 CHIC1 ARHGAP6 HMGA2 RNF149 VARS2 BDH1 GALNT7 WASL ANKS1B RGMB PBXIP1 ACOT9 PPP6R1 FNBP4 ZNF585A PCNX3 NAPEPLD DYNC1LI1 IGSF9B RAB40B SYTL2 DNAJC8 PLEKHH3 SQSTM1 FANCC GPM6A MUC19 RRP15 EXOSC7 NUP93 HOXD4 SLC14A1 UBXN8 CD276 HOXC4 PELO CACNA2D2 PTPN14 MTF1 EBF3 DGLUCY RSL24D1 KNL1 ZNHIT1 UBXN2A CCDC177 USP32 CDKN2C FHIP1B MARCHF7 PTCD3 MRPS31 RUNX3 FMN1 GET1 ECPAS CLIC5 PDP1 WDFY3 TOP2B CSNK1G3 ZNF136 TXNDC15 USP46 PAQR9 HNRNPAB BMI1 PRKD2 CYTH3 LARP4B CDC14B TMEM131L FKBP15 RSPO3 FAM177A1 CD72 MESP2 SYN3 MUS81 MCM3AP MNAT1 CERKL LIPM DOLPP1 TICAM2 DYNC1I1 DGKZ H4C16 LNPK C14orf119 NPPC MCAT COQ8B OXCT1 COCH HIF1AN YEATS4 SLIT3 ANO10 IP6K3 ZNF48 TTYH2 MSC SURF6 RASD2 ARID4A SDHC MUC17 CENPF BAALC STON1-GTF2A1L NIPSNAP1 IFT122 WNT3 FER CCDC24 GSTZ1 SETBP1 NMNAT1 CRLF1 ADSL CCND1 NEO1 RHOB TRIM39 ST3GAL1 RGS6 CCNE2 FUT8 DDX5 PLPP5 GYG1 PRORP TGFB3 CDNF TMUB1 CEP120 RCSD1 ZNF593 DAGLA EPHA10 RASSF3 ACOX1 NOD1 UGP2 DYNC1I2 TLR5 F2R YOD1 CARHSP1 IFT54 DUOXA2 ZNF70 TBC1D8B PPP4R3B ZNF771 AGK TRAFD1 RPS6KA2 SLC6A5 NEDD9 GLUL RSPH3 CPT1A NRG2 PLS1 IZUMO2 CASC3 PAX6 SPICE1 RICTOR VPS51 UPF3A NEK4 FAM156A PARP1 GANAB ST13 EPS8 RPLP1 CALD1 ZNF687 TASP1 STARD5 HNRNPDL QPRT TMEM63B TPCN1 VPS26C AP2A2 TBC1D1 CHPF2 CCNY PLCE1 PPP1R1A PCDHGB1 STARD13 LEPR HACD2 EPRS1 USP34 SLC6A9 LENG9 RAD51B UTP15 CDC34 TRIM23 PTPRR GTF2H3 MC1R ENOX1 BMP8B CA10 RPL11 SHISA5 NOXA1 STOML1 LRR1 SLC16A14 UBAP2 PRPF40B PLEKHG1 DNAAF5 FGFRL1 PPIL3 SDF2L1 NOL6 ZHX2 RBPJ PBX1 GSTO2 ARHGAP24 TMF1 RPS3 FADD TAF1A AQP11 ELF3 PBX4 LMO7 PDE12 TIMM8B FAM111A CMKLR1 SPMAP2L MED6 CSTF2T ZNF783 DNAJB12 EIF3E COX19 GPM6B WSB1 PPM1E MAML2 CEP295 RAB10 WSCD2 UCP2 SLC22A15 STX10 PFN1 CCNB1 ATXN7 GFM2 ZXDC GJB6 CCDC88C LASP1 AURKB DCLRE1B MLLT3 RGS19 ATP5MG ZNF510 PDIA6 LRRC14 USP15 OR8B2 COL19A1 CCDC43 RAD17 SACK1D SETDB1 NR5A2 SMARCAD1 C17orf100 HID1 UNC119B IFT27 CCDC7 MYB ZNF706 ARHGAP4 FCER1A CCSAP TMEM175 ANXA6 TIFAB RAG1 UVRAG CSNK1G2 DDIT3 ZNF512 APOLD1 DPPA5 KCTD16 ALDH4A1 CPSF3 SPC24 FEM1C SDHD PRKAR2A RTBDN EMC1 SPATA2L EIF1AD MAD2L1BP UPF2 ZFAND6 TGFB1I1 NUCB2 TMEM132E GNA12 METTL4 CD2BP2 SEC22B SLC30A9 ITGB4 GRTP1 DPH5 LRRC41 STAT3 GMFG CEBPZ MTUS1 COL10A1 RBMXL1 CC2D1B RIMOC1 CIB1 KLHL22 KYAT3 MYO1D TASOR2 TMEM79 MICAL1 PEDS1 PPP2R2C ACRBP TAPT1 SLC25A20 AHR PRR5 ADH4 CLOCK PRR5-ARHGAP8 CBLL1 DNAH12 RARB GABRD DLGAP1 OSBPL10 KPNA4 SYCP2L TSNARE1 FANCF SLC3A2 H4C5 DEDD USP43 MUL1 USP45 FRMD6 PRCC ASH2L ACOT8 IL17RE PARP9 SLC15A1 AP3D1 TNN OR5D18 SIM1 MAT1A MON1A PPP1R11 TTC5 CASKIN2 PAK4 BDP1 PEX1 TRAPPC5 RAB1A CHST14 SLC16A13 PPP1R9A KCNT1 ING1 ATP1A1 KIZ COL13A1 TDRD5 KIAA1328 MNMIP1 WDR18 CH25H PRKAG3 TMEM120B THOP1 C1QTNF1 C19orf47 GALNT18 B4GALT7 RHOT1 NDUFS1 IMPDH1 FAM20B PIP4P1 FTL GALNT4 KBTBD2 C1orf198 TMEM134 PRKCG EIF5A2 COL5A1 BLOC1S2 PRKCI LSAMP EDEM3 CDC42BPG SMARCA2 TTBK1 AP1S1 FBXO48 MAML3 CDV3 C2CD3 DNAJC25 PCDHGC3 FAIM ZNF557 SLC6A18 PGBD4 KHDC1 FGD3 MYO18A OTOP3 JPH3 IRAK1BP1 ZSCAN1 TRIB2 CCDC110 MEPE LGR5 ATF6B MRPL58 C3orf22 PTPN1 KDM4A S100A6 TXNDC12 TFB1M HMGCS1 CCL28 COG2 L3MBTL3 METTL22 ZDHHC22 SFR1 RPE NCOA3 DPY19L4 SCGB3A1 SCAF11 KIF1B PNPT1 TMOD3 ZRSR2 IQSEC1 IGF2 C6orf62 LAT NID2 B4GALNT1 GET3 CREBBP PITHD1 FSD1L RIMS2 CLPTM1 RAB23 ARMH3 SLC4A10 C6orf89 NTM TTYH3 METTL21A SLC24A2 UBE2D2 MRPS27 LIAT1 PITPNB LMNB2 FGF2 ARL4A TLE2 CLDN10 JPT1 NMT2 SLC51B LTB SIN3B FLOT1 PRDM16 TMC2 DBR1 JADE2 MTFR2 IFI27L2 SH3RF3 DHX34 ABTB3 SRF CDK2 CEP41 SPAG16 GAB1 NTRK1 SNAI3 NUP107 NEU3 PCNX2 UCHL3 BCL11A MYADM TNIK NDUFAF7 WIPF3 KLHL15 AP2A1 DALRD3 RBM39 SLC9A3 PIK3IP1 GLI4 DOK5 CDH23 CKAP2 APTX ATAD2 TBCCD1 LRBA KLHL12 PRMT7 PEMT TECPR1 PLPP7 GSK3A TMEM11 RBBP6 DENND6B MRPL12 PRCP SLC35F4 IER5L NSUN4 PRKN TMEM126A MBNL1 ARMC9 ADAMTS17 FBXO30 KIFC1 DENND4A MXI1 PSMG1 OR8U8 MDN1 PTGR2 ADAMTS13 TTC32 TAB2 CNBP CMBL FRAT2 TOMM5 CEACAM21 UTP3 TAF15 IFT140 CBX3 ARHGAP28 ARAP2 TMEM106A ZDHHC14 SIPA1 COL5A2 NADSYN1 STIM2 ICAM1 GNAI2 ORC6 MSN ADAM9 CDK5 SNX11 ABHD15 DNAJC25-GNG10 RAD18 PHYH GATAD1 JAKMIP3 FOLH1 C2orf15 SRRM3 IPO11 TTC38 PDHA1 NUDT15 AGBL4 CNOT8 ZKSCAN8 NEU1 ATAD3B BIN1 PGAM1 DPYD TMEM14A MTIF2 RBM6 OGA SEMA4F OR5AK2 AKR7A2 ADAR TRMT5 H4C3 ERH BCAT1 ZNF419 COL23A1 PDGFA HYKK DHX57 PRDX6 LIMD1 NIPA1 CPLX2 AGPAT5 ITPA MAF OR5P2 TZMP1 SNAPIN HSPA1B ZKSCAN4 MACO1 IRX3 BTN2A1 DMKN TIAM1 CDK13 CDC25B BCCIP PWP1 PDCD6IP IGDCC4 GPR107 PRRC2A ATXN1 TOX3 CTBP1 NOTUM PPP2R2B SCN4B RNPC3 APLF LBHD1 PANK3 FBN3 TATDN2 FDX2 UBA1 CDC25A XXYLT1 TTC9C TRIM37 EMC3 SLC25A19 SLC30A7 PRMT3 C1orf52 LRRC4C NRGN CHORDC1 SAMD8 MCRIP2 ZNF827 PRKAB2 GNG2 AARS2 ADCK5 PDXK NDUFB3 SSR3 SHKBP1 AXIN2 CTDSP2 SELENOV PBLD ZBTB9 CACUL1 RNF111 THTPA AKT2 ACP2 PTBP3 DDX28 EXOSC4 CMPK2 PIK3CA UNK PIGY ABHD5 TMTC2 HECTD3 UNC13B EHMT2 SLC38A2 GORASP2 PRDM11 RHOU PPP1R10 GRIK3 MFSD8 GFI1 EXOC3 NTAN1 MCOLN1 XIAP FOSL2 DCTN4 STK39 RNF220 ITGA1 GPR135 CCNG2 DXO MSRB1 SCN5A CCR6 DCP1B ASTN2 ZSWIM1 NADK SLC16A10 CATSPER1 PCDHGA1 THOC1 MCRIP1 CFAP61 YES1 FOXD1 ZC2HC1A L3MBTL2 HOXD10 SETD1B PEX7 NEK8 LGALS3 PLA2G12B KIF18A CDKL3 RAVER1 CKAP2L WDR31 NAA16 SGMS1 SCOC ST6GALNAC5 TOM1L2 ZNF460 ZNF335 RHOBTB3 MICAL3 RAP1B SDHAF4 ELOC SPAG4 GADD45A PES1 CNTN2 CYS1 SLIRP SUPV3L1 VPS11 ATP8B2 STEAP2 CTDP1 RHBDF2 BCL2 ARHGEF17 SENP1 ZNF487 DDX55 PIK3R5 ACBD6 HIPK2 SHMT2 NRXN3 ELP4 UBFD1 CCDC39 TNFAIP3 MFNG PDE1A GPSM1 ZSCAN32 ANKRD22 PICK1 DIPK2A TP53I11 CSNK1A1 ZFAND4 FBXO34 TRIM47 SMCHD1 FAM32A C1QL4 ABCB9 CIAPIN1 PAGR1 GTF2A1L PTPRA NSMCE3 TOMM40 DSE POMP VPS45 SACM1L VSIR FBXO22 NOS1 MYDGF OR5L2 ST8SIA4 METTL3 POP1 DDA1 ZC3H12A RRAS2 MOG ACTN4 PTPA TIMM17B ARHGEF39 BEND6 NAGPA MORF4L1 CFAP43 CDC27 SPINK1 NEURL4 ERMP1 HYOU1 DMWD FZR1 AEN AP1G1 SRCAP SLC30A4 NOS1AP ST3GAL2 PANX1 PHIP ERCC1 METAP2 KCTD9 TMEM86A PRKAA1 ZNF135 PHF1 SLC39A7 DUSP14 FOXP1 GALK2 UBE2J1 UBE2C CIT BRME1 CPS1 STX4 DCTN5 RPL22L1 YBX1 PPP6R3 TPCN2 ZNF749 TANC1 PEX14 TET1 PCDHGA9 CDC26 PRMT8 NOX3 TNFSF12-TNFSF13

Column: JCSM-10-1295-s011.xlsx-A-Gene_with_hypomethylation
Caption: (some CpG sites are annotated with multiple gene names and regions, Supporting Information, Table **S2A**)  Table S2. Supporting Information  Click here for additional data file
Genes (1738): ELAVL2 LIFR ACOX3 NAV2 FRYL RREB1 TMC8 RAD51B CCN5 TRABD2A GPR142 SRGAP2 PPARA PDLIM3 PTPN9 USH1C KRTAP12-2 ENG HIPK3 POLD4 TCEA1 NRG1 DLL3 SYNGR3 NRAP DNMT1 CIMIP2A ESR2 PVALB CXCL17 MORC2 ZNF619 HDAC5 SNRNP35 SIPA1L3 ATP9A SNAP23 RRM2 FBXO31 TOGARAM2 PCDHA13 CSRP3 RELB PLXNA3 OAS3 C1orf159 PTDSS1 DTWD1 LRRC8C LFNG TYW5 PASK SRSF1 MYO5C OR1S2 OASL PRKAR1B CDK5RAP2 HNF4A FLII PNPLA7 MYO1H ACSF2 DNAJC16 CDC50B LGALS8 SMAD3 LMF1 CNKSR3 MTA2 SCP2 FCHO1 BABAM2 GTF2IRD1 ZNF322 HHIPL1 GJD4 IL17RA NADK2 MAN2B1 CATSPERQ FOXK2 TBCD CCPG1 GAL3ST4 NECAB3 ARC LGALS3BP CHID1 HTRA1 EDRF1 NPAT PCYOX1L TRAPPC12 HGS GFPT2 RALBP1 OSBP2 CARD14 ZNF200 CPE HSPA4 POLR1F SPNS1 ITGB5 TRPV1 BRSK2 CCDC190 PTP4A1 IGF2BP2 MEMO1 CA11 FNDC4 UHMK1 KIF6 WDR24 IGDCC4 C1orf105 SHANK2 KDM2B NSD2 TRIOBP MCF2 ARRB1 NPPA MTCL2 SNTB1 NPAS1 ABCA3 PPL TSC2 CDH2 SEC24B TBC1D14 SDC3 TTI1 SHISA9 NPRL2 GARIN5A MROH8 VTI1A C1QTNF1 ZFHX4 FOXO1 TESMIN FLYWCH1 SORCS1 VPS33A TLE3 SPG7 VIPR2 CAMKK1 COL4A4 ETNK2 LPIN1 FRMD7 MYO10 CGNL1 NEO1 SDC2 LUC7L CCT6A CDC25C LCP1 IL12RB2 ARFGEF3 ASPG BCL11B DIRAS3 GAS7 PITPNM2 MMRN2 BTN1A1 FGFR4 IFT74 PFKFB3 NUP210 IHO1 SNTG2 DSE AMOT RNF6 NOC2L ARL14EP ZSWIM3 APBB3 ZNF28 BICDL1 POU5F1 LZTR1 IL38 SMARCC2 RPS6KA2 SOX6 SCARB1 COL24A1 CLEC12B IPO11 PTPN21 TBC1D2B CPLX1 ADCY9 SDCCAG8 GPRASP3 MAP3K15 CMTM1 LRPAP1 SCAF1 WDR90 EPHB2 DLC1 NCKAP5 CRYAA ATP6V1C1 B3GNT8 IGSF21 CLUL1 PDE6A KIF4A DISC1 ELMO2 CACHD1 CHLSN TENM2 NFIC IFT38 SELENOK NLRP7 CEP290 PPP1R13B PKD2 ZNF549 ADCY7 RNH1 ARHGAP22 TSLP RNF144A DTNBP1 COLGALT1 THAP4 TRDMT1 ZNF8 MYBPC3 UNC80 PPP1R21 NDUFS2 GIP MUC5B TBC1D16 CYRIA WWP2 KCNAB1 KDELR2 DOCK9 EXD2 PARP10 KCTD18 USP40 RTL4 ARHGAP6 TUBGCP4 PLEKHA7 NXPE2 NFKBIB ZNF274 SGCE TMEM248 LTBP4 SLC22A23 TNK2 ATP1A3 APOB IL1B ATXN10 RALGAPA2 NLRP11 FAM241A CLDN16 CERK EBAG9 ETS1 FUCA2 NDOR1 ACTA2 NUDT17 RNF113B MAPK7 DEPDC5 GALP SYT13 ORMDL3 LAMA1 SLC16A1 CD300E MEGF6 MTCL1 AMFR MYO18A NBPF20 CHST8 SORBS2 CFAP74 NRSN2 PANK4 ELAVL3 BCDIN3D RBL1 CCNL2 PARD3 DCTN1 SIPA1L1 EEIG2 DSCAML1 TRIM60 LPCAT1 EIF2B3 ITPR1 SLCO3A1 CA7 ROBO2 ZNF592 ANKRD6 MYO16 CDH5 STAT1 TMEM120B ZHX2 PTPN23 PHACTR3 TCEA3 FARS2 BMERB1 KIAA0825 RASGRF2 NBPF9 NLGN2 IGSF11 PIDD1 CDH8 PTK2B APBA2 HVCN1 SEPTIN10 IMPACT FDFT1 ALG12 GLB1 HEG1 SUMO3 TRPC4AP LRRC70 SLC25A19 H1-6 UQCR11 AGTR2 HTT MFSD6 XKR4 MYO15A RNF216 SEC23IP PDE4DIP ABHD2 OSBPL10 PLXDC2 CNGB1 STRAP B3GNT9 GRAP2 FKBP9 MMP12 RBBP6 AIFM1 PSTPIP1 SLC15A5 CSTPP1 BRD9 CSDC2 CABIN1 FAM222B ASCC2 GRAMD1C CCDC88C AGPAT1 VWA2 DNAJC5B LRIG3 MBNL2 LMTK2 PSORS1C1 TMCO2 RUNX1T1 CDH3 MPP7 SERPINB8 KSR2 KLHL13 SYCP3 CCDC9B KIF25 CSNK1D GAK METRNL TMEM44 GOLM1 GUK1 ASB13 OR5H2 DAPK3 SERTM1 HID1 PHLDB1 OCA2 ABR VENTX LPP FSD1L ZFAT PDE11A DAXX NTNG2 DUSP21 PRR5 DYRK2 CACNA1H CLEC17A DENND6A SLC1A2 CCDC57 AFAP1 OSBPL7 PABPN1 PRKCA ELF3 WNT5A IGFBP3 TMEM45B B3GAT1 FAM117A SLC29A3 PITRM1 APTX NCOA3 STAB2 C21orf58 CHRM2 CYP4F22 NTAQ1 ECE1 C1orf167 KLK6 TEAD1 PAK6 AHCYL2 NHSL2 NSMCE1 CUX2 CCND3 MTAP SLC22A6 EXOC2 ST7 SLC22A3 CD37 TEX2 FOXRED2 PRKG1 ZNF862 SLC49A3 GATAD2A HERC2 NXN MAPK8IP1 TSPAN14 RAB8A VARS1 P2RX4 CRK AMER1 TIPRL DCUN1D2 RBM46 MTSS1 BLTP2 CUBN TIMM22 PROX1 ESRRG MAML2 EGFR EMD MYH9 TOM1L2 MTLN TSEN2 KCNQ5 FAM20C LINGO1 KDM4B DDAH1 FAT1 PIGG PIP4K2A PLCH1 HYDIN ERICH1 CRIM1 NAPB WDR27 SMG6 OTUD5 GPAT4 ARHGAP24 DOK6 GCNA TANGO6 ERLIN2 SMOC2 SMARCA4 SPTB ZYG11A NYAP1 PHF20 MGST1 CA10 SUCLG2 TSPAN15 DYNC2I1 ILF3 COASY BATF3 COMMD3 CDH13 PLAGL2 MARCHF4 RERE IL17C MGMT SGPP2 TPD52L1 PHF7 SSTR1 ARHGAP21 PTDSS2 URB2 SERBP1 MYO9A MAPKAP1 ZNF620 NXPH3 ELK3 GDA INPP1 HOXB3 HCFC2 CAMK2B PLA2G4B STMN3 DNAJC13 AP3B2 SMC2 ATRNL1 RSRC1 IKZF1 RBM42 CPNE5 PYGM EEFSEC REST CCL26 NCOR2 MECOM CTDSP1 PHC1 AGO2 MALL DOLPP1 PRRC2A SDK1 GP5 CTTN NFIB ANXA11 IGFL4 ELP6 TRAM2 SLC4A8 KIAA1549 METTL15 PCSK5 MOB2 NHLH1 SEMA5A TMEM250 ZNFX1 CEP15 PTPRH ARID1B KIAA0930 PROZ ITGAE MRPL23 CENPF BTNL2 SLC22A5 CBFA2T2 POLR3B WWC3 CLPTM1L GK KDM5B NCAPG2 FAM193B ACP7 SYNJ2 GRIK3 POLE MADD MVB12B TBXAS1 CFAP47 DCAF4 EPB41L4A DOK4 SGMS1 FAM135B SH3RF3 DOCK10 ZNF814 CCDC185 TTR ME3 ASH1L LGR5 GLYATL1 MYH7 FGD2 SLC22A1 UVSSA BMPR1B SUFU ZNF646 CLK3 RNASEL RRAGB ARMC10 SLC2A8 PNKD HAVCR1 FMO5 KRTAP2-1 SUPT3H USP34 RAB7A KANSL3 OR4C16 YTHDF1 ARHGEF10 ACO2 TIAM2 HIP1R EP400 NFRKB SURF1 RCC1 VRK2 SSR3 CCL17 BCAT2 SRD5A2 GTF2H1 REEP6 TOP1MT MRI1 KIRREL3 TTC23 OGFOD3 IRF6 CD44 SHROOM2 SLC35H1 YJEFN3 PLD6 ANO2 GNB1 PIGA KLC3 MICAL2 ZXDA IMPA1 PUS7L PRDM11 CANT1 NELFE NEU3 GPR119 MAP4K3 TMEM220 ZNF789 ARHGAP19 KCNH1 CD46 ADAM12 FAT3 DGLUCY DENND1A RADIL GTPBP3 UIMC1 VAV1 ARHGAP26 TLE4 GOLGB1 FRMD3 CIAPIN1 DMD MAST1 C1orf21 NPR1 NGB EHMT1 SND1 HSPA12B KCNV1 CHST14 MMAB ANK1 ANKRD30BL ERC1 GABRA5 TPRG1 NLRP3 USP47 ZBTB40 ARSD PRPF8 TCF4 CAB39L CPT1B NCOA4 B4GALNT3 SEZ6 GSG1L ZNF333 CERS6 TBC1D22A NEDD4L PSME3 PHC2 FARP1 NTRK3 HIVEP2 CHRNA4 GPC6 MRPL21 FMN2 FTO CCN2 KRTAP10-2 MLXIPL TBC1D9 TP53BP2 SPTBN5 PIK3C2B SIK1 ST6GAL1 EXOSC10 WNK2 HCN2 TBC1D5 OPCML LRBA ESYT2 GALNT6 PTPRF DAAM1 LPCAT2 COXFA4 PRDM16 PEX14 SMOC1 EEF1AKMT3 PHLDB2 NRXN1 FBXW11 IPPK ACTMAP CFAP92 FBXO42 WIPF1 PRSS27 ACSL3 SYTL2 SPMAP2 AGK EFCAB14 RAB3C RALGAPB DAB1 LLGL2 IRF2BP1 AFG2B CPEB3 MRTFB SLMAP DUOX2 CHMP3 ARL15 RNF103 NIBAN2 AKAP12 DICER1 ABLIM1 MRGPRE SLC13A3 GPSM1 PSEN1 SLC51A COQ9 CASP5 LHFPL2 C4BPA IPO9 DAGLB CPNE9 PDYN PTGIS SCRN1 MID1 SSC5D SYT3 FBLN1 IARS2 EPHA2 MMP25 NOTCH4 CRADD ARHGAP15 DNPEP CLEC16A PLBD2 DLGAP4 AMBRA1 STON2 PGBD5 PPP2R5D IL10RA CNNM4 ZFYVE21 ESPL1 PPP2R5E CCR9 VPS13B AREL1 NDUFS1 TMEM47 CIMIP5 GRB10 PAK1 KDM1A CFDP1 PILRA AMN HIGD1C SPAG8 SUSD6 DYSF AUP1 NSD1 SUMF2 CROCC GOLGA4 TMOD1 FBRSL1 WDR86 ESR1 AKAP1 RHOU CCSER2 SNX29 ITPR3 PRDM15 BIVM EVC2 ACTR5 ANGEL2 DCC MTHFD1 VGLL1 KAT5 DPH1 NKAIN3 SETDB1 PLD3 WNT10B PCDHB16 GALNT9 KCNIP3 DENND1C STK38 BRF2 SPIRE2 IPO8 SYNM MGRN1 MYO5B PCMTD2 PTTG2 ACTN4 AP1M2 DLGAP2 MMP15 CDH12 NOP14 ABCC1 IFNAR2 KLF12 CD38 VWA7 ALPK2 SGPP1 GAREM1 PTCH1 SNAP47 LRRC8A CMTM4 BCL3 ERMAP RPL10L LONRF3 MINK1 RNF103-CHMP3 VARS2 PTTG1IP SMIM19 RNF13 SLC4A4 CNOT3 ASCC1 MRC2 ARL8B VRTN PLCH2 KCNK18 ZNF397 GLIS3 CACNA1F GRB14 CFAP97 TFDP1 TPPP RASA2 ZFYVE28 CERS2 FBXO34 TUBA3C SYT14 FH DAB2IP SMARCA2 CTNS ITGBL1 FIGNL2 XPO7 TANC1 GATA2 MMEL1 BOLA3 ARAP1 ERBB3 DNAJB1 PHEX EIF4E3 CLASP1 NAGPA BMP4 CHL1 ZNF547 TNFRSF21 NAP1L4 METTL24 ZNF532 AXIN1 ATP8B1 TMEM74B HOXC12 CLASRP SRPK2 AGAP1 IDO1 SAT1 ENTPD7 SBF2 XPOT C11orf42 TEX29 TRIM2 RHOT1 AGPAT4 RGS6 ANKS1B UBE2I ST3GAL1 TMEM132D E2F2 KCNK5 FOXK1 WDR81 SEBOX NCK1 LRRC8D ECH1 ANKRD45 ATP10A PMPCA SPTBN2 MAST4 SGSH ADRB3 NFATC1 LAMC3 KDR AURKA SLC9A7 STK39 LHPP HSF1 ZNF514 DHPS UST CASZ1 INPP5E TULP4 AMPH SLC28A3 UPK3A GOLGA1 LDAF1 PEX2 NR4A3 DHX38 GFRA3 EGFLAM CALHM3 BNIP3L TMEM117 SATB2 SEMA3D FOXJ3 MRPS30 COL4A2 GDI2 KHDC4 MTHFD1L COMMD8 PINK1 CNTN1 GASK1A PIEZO1 ZNF700 BRCC3 TMEM86B GTF2E2 SEMA3E ST3GAL2 KCNJ1 BTBD10 ATP11A CNFN MAMLD1 MYH2 ZBED8L ATP8A2 RASGRP1 PLEKHM2 ACSL1 MAD1L1 SMCR8 CTDP1 FGF22 APLNR ALOX5AP ACRV1 MEF2B MSH5 DDX60L SERPINE2 PHB2 VPS53 CMIP TGFB3 PEX26 RBFOX3 KCTD7 BACH2 TRPM8 BORCS8-MEF2B GLRX3 GNAQ PAX4 TOR4A TP73 ZNF683 OR51Q1 CCDC32 ODAD1 TMOD2 ADAMTS6 MXD1 CHST3 EXTL3 MORC1 SLC5A2 CAMTA1 NGEF SLC24A2 DOT1L ZER1 WDR25 TLL2 SYT1 RBM19 TSPAN3 ZNF112 HOXA5 JPT1 KIFC1 PALM2AKAP2 PMEPA1 PRLR AADAT MCF2L ADAMTS2 EIPR1 ZNF718 VPS41 SPTBN1 TLDC2 ARSG XPO6 BFAR TMEM229B CSMD1 STXBP5 MLKL TPD52 SLC12A6 KCNC1 TM4SF5 IGF2BP1 KIFBP FAM216A APCDD1L KNDC1 DNAH12 RCVRN DCHS1 EXOC3L4 STK24 TRAPPC5 SAFB2 CARMIL2 CCDC154 HIRA HK1 SHB TP53BP1 NUDT16 MEGF8 ZFPM1 WDR26 FMNL1 DOCK8 CCR1 BEGAIN CPM NXPE1 PEPD REV1 TLN2 ADAMTS7 GALNT2 RIMBP2 PRPF40B TCF7L2 GTF2I KIRREL1 TRPC7 MAX CCDC61 JMJD7-PLA2G4B CACNG6 B4GALT4 PIWIL2 PHF8 SLC25A25 GRID2IP CDK16 PGRMC1 KCNK10 CKS2 LAMB3 SDR42E1 ROS1 MAB21L2 FAM222A PCDH7 ETFRF1 SPMIP6 DPY19L4 EYS GATA1 MYT1L NR2C2 ZNF275 RAPGEF6 MC1R IFIT2 MYO1E APP AMIGO3 SLC52A3 HDAC4 COL23A1 CCKAR PRR23A PTPN3 PPP2R2D ALCAM TPTEP2-CSNK1E ZNF185 NVL ZNF599 AHRR SLAMF8 COPS7A CDH4 FAM13B METTL17 CSNK2A2 GPLD1 KLC1 SNX32 PKN3 MCC IGSF9 FAM78B PCNT SERPINB9 MCUB DIPK2B TIE1 RAP1GAP2 PRKD2 IFI35 USP6NL ADARB1 CPT1A DERA LIN7A TAP2 DNAJB2 NFIX MSL3 NME2 SARDH ATP8A1 ATP2C1 PPP1R3C NDUFB8 EVL SNX24 KLHL33 FSTL4 GABRA2 MBP FAM178B AARS2 MAOB PTPRC TRIM26 NFATC2 NDRG4 PTPN18 KANK1 DUOXA1 HDAC9 MAGIX CSNK1G2 PTGDR GMDS TUBA4A DDX51 DISP2 SCIN ZNF415 NEK4 PI4KA ACOT7 WWTR1 ST14 TMEM184B CEP164 PABIR1 OR6B2 PIAS1 ERGIC1 ZNF830 ENPP6 CAP1 BEST2 PPP1R14A CHD5 CLCN5 GALNT18 IFT140 STEEP1 LRRK1 JPH3 VXN KCNJ14 MSRA OBSCN PELI2 GALC PURA TNFAIP8 AANAT LRP5 ARL4C GZMM DOCK7 CELF1 ASAH1 RHOBTB3 EPX SLC27A5 DHX34 TRIM33 SMYD3 PITPNC1 PCNX4 STAU2 RIN3 CASKIN2 BCR DNHD1 ZFYVE19 M1AP PRKN BICD2 JARID2 LARP4 SSTR5 SPEN ATG9B JOSD2 TRANK1 TBC1D12 HRH1 TEX14 ZBTB20 TULP2 MAP1LC3B FLT4 RAI2 SDR9C7 TRIM62 ENTPD6 BZW2 MCAM PCDHB13 ANKRD52 DOCK2 OTUD7A CTPS2 TNS4 CARD11 SPMIP4 MEST FANCC MED8 PSORS1C2 CDC34 STX6 DNAJB6 ADD1 CCR3 INPP5A DUSP18 VPS13D PCDHB3 PNPLA6 COMMD10 OR2G2 SLC9A2 DYNC1H1 PIGR KCNA4 WDR12 CYP46A1 TPCN2 PTPN5 SMAP2 PRKX NTM LETMD1 TNRC18 PAPPA PEX10 EYA2 CREBBP CAPN11 LRRC59 TBCK TBX5 HSF5 ABCC12 ZNF579 CNTROB PFKP DOCK1 VWA5B2 PLEKHG4B LRTM2 METTL27 OTOF MRTFA GPR158 SS18L1 TNIP1 SLC38A5 KCNA6 MED27 PANX1 PITPNM3 C19orf47 TXNRD2 SH3BP5L GTSF1L HAPLN3 NIPAL3 SHROOM3 PPARGC1B CFAP61 TDRD6 CXCR5 ENDOV TAPBP GPD1L LGR4 MARK2 ASIC2 SNTG1 PTPN13 RABGAP1L HLA-DOA YAF2 PPP6R2 TICAM1 TRPM3 ATF6B DNAJC2 PRKAG2 XG GCKR PLEK2 MTOR MICAL3 MEIOSIN FOXP1 PPARGC1A POMGNT2 SAGE1 ALKBH6 ADAM22 AMDHD2 CEP89 MFHAS1 DNAH9 PSMC4 THSD7A CTIF WNT4 FPGS SPATA13 TAFA5 ALLC COL4A3 FST PAGE2 EFR3A TAOK3 PCNX3 PTEN FKBP5 DZIP1 CAPSL RAPGEF2 SLC39A10 GSE1 STAC2 C2orf92 WWOX B4GALT5 IQSEC2 NDFIP2 CTNNA1 MEGF11 RFTN2 SLC6A19 UBQLN4 ZFHX3 CACNA1D SLIT2 HSD11B1 SPTAN1 PHYHIP AMMECR1 CROT NEDD4 ATL1 PLA2G5 MAP4K4 COA8 ITPRIP GRK1 TTC27 RRP8 UCKL1 FHL2 EFHB ACSL6 DDAH2 FMNL2 PPFIA1 PTPRD INTS9 BORCS8 PAX7 DLG5 POLR3H COLEC11 SLC38A10 TSNARE1 TMEM50A CUEDC2 TPK1 LDLR RAB5C NYAP2 CHN2 GFAP RAB11FIP3 PIK3R4 IQCE CLUH IRF9 DGKQ POLA2 ELL3 DIP2C ITPK1 GRID1 GPM6A TRAPPC9 HOPX VAC14 STPG1 SLC39A11 TNIK NEURL1B PAIP2B IRS4 RBM11 UBE3C C3orf49 MAN1B1 MYLK3 LRIG1 CDH23 ATP2A2 TOP3A MAP3K11 PMPCB ANKRD16 RAB27A BAG6 PEBP4 GTF3C2 CLTRN PDE9A TENT5B PIGQ MORC3 ADGRG6 MAPK4 FRMD1 CD34 INTS6L SLC30A1 IQSEC1 CYTL1 DPF3 INTS1 CELSR3 SKAP1 SHMT1 IQCF6 DENND2A SLC25A14 RPTOR DOP1B AFG2A PLPP2 PRKCZ CISH TMX3 COL7A1 BHLHE22 ZNF20 RGL1 EPHA10 ARHGEF6 CCAR1 KRTAP23-1 TMEM41A SGSM3 INPP4A EXOC6B PAXBP1 MEIS1 PID1 GRK5 TRIM23 SLC35F3 MMP16 LRRC47 UBE2U GYG1 BCL2L14 ADAT2 PANK1 NOXO1 SNRPB2 BCAT1 ZEB2 CCT2 ATP4B UBE2K ARHGAP29 SLC39A13 SPSB4 NOL4 ANKRD46 HLA-DMA GPRASP1 BCOR TSNAX SH2B1 PTPRN2 THBS2 PDE10A PRR9 U2AF2 PKM CHERP ALOX15 CST9L ANKRD11 KLHL18 MISP ZNRF2 PRR12 TBX6 MTERF1 PIP5K1B MYOM1 TUBG2 MGAT4C SEMA7A SNRPN PTPRM CDCA2 KCNH7 SACK1C NOP9 TMEM237 AP2A2 TTC31 UGP2 POU2F2 FAM221A CTNNBL1 AGPAT3 TCF12 GPA33 LINGO2 PEX19 COL27A1 LETM2 KBTBD7 HSPB8 RPH3AL VSTM4 FMO4 ADCY3 WRAP73 SLC9A8 CYB5B E2F8 RIPOR2 SSX7 FHAD1 MAN2A2 GPR85 FBXL19 KRT8 SBK1 PPCS YIF1A TRIM31 HOXC13 GABRR2 PABIR3 OR8B8 CDK10 RNF145 LRPPRC PPM1A UTP23 CASP2 DESI1 VOPP1 SLC44A1 DNAAF5 UNC13A EHF

Column: JCSM-10-1295-s011.xlsx-A-Gene_with_both_hyper-_and_hypomethylation
Caption: (some CpG sites are annotated with multiple gene names and regions, Supporting Information, Table **S2A**)  Table S2. Supporting Information  Click here for additional data file
Genes (272): BCAT1 SETDB1 GALC CDC34 VWA7 TNFAIP8 IQSEC1 EYS FOXP1 FSD1L CAMTA1 SGMS1 LRRC47 SLC35H1 MRTFA PLXNA3 MBP PI4KA SAFB2 BZW2 DSE RGS6 JPH3 FANCC ZHX2 IGDCC4 MICAL3 CACHD1 NEO1 GMDS CPT1A SLC22A23 PRR12 PNPLA6 CTDP1 ELF3 CD37 NDUFS1 PEBP4 ZNF789 CARD11 SSR3 SDK1 IFNAR2 TMEM120B TGFB3 DAAM1 SMG6 OSBPL10 ARHGAP24 ATF6B MEGF6 KIF6 DGLUCY DNAH12 SLC29A3 TCEA1 NPR1 ADAM22 KDM1A PTPN13 SNTG1 ATP2C1 POU5F1 CSTPP1 PRKD2 DPY19L4 ACSL1 ARHGAP6 PEX14 TAP2 SLC25A19 ATP1A3 LRRC8D PLEKHG4B SPIRE2 E2F2 PANK1 RAB7A RHOU CTDSP1 DYRK2 ST3GAL1 SLC24A2 MC1R WDR86 SHANK2 UCKL1 MYH9 ITGAE PHACTR3 PIP5K1B ZSWIM3 PRDM11 PAPPA IFT38 RPS6KA2 LGR5 ANKS1B CHST14 KAT5 AARS2 NAV2 CIAPIN1 WWP2 TANC1 TNK2 TSNARE1 NFIC LETMD1 PCNX3 FLII HTRA1 TRAPPC9 PAX7 RHOBTB3 ZNF200 RNH1 ZNF700 PRDM16 SH3RF3 TNIK NEK4 EHMT1 SEMA5A NCK1 TSC2 ARL4C CDCA2 SYTL2 SNRPB2 PTCH1 UIMC1 SPG7 GSE1 IFT140 SDC3 OTUD7A GFPT2 APCDD1L FBXO34 CPE TRPC4AP TBC1D22A PRR5 ADCY3 LDLR JPT1 TRIM23 RERE NDUFB8 RHOT1 ATP2A2 CASKIN2 EXOSC10 NOXO1 NTM RAP1GAP2 VARS2 CRIM1 TAPBP CA10 GYG1 FSTL4 DHX34 MAX NTRK3 IPPK HDAC5 PEPD LRBA TAOK3 KDM4B CPLX1 ANXA11 SLC4A4 TBXAS1 LHFPL2 EXOC6B PANX1 SLCO3A1 STK39 DOK6 ACOX3 PPARA BTBD10 CDH23 BABAM2 ESPL1 PRKN TRAPPC5 CPT1B SMARCA2 NAGPA DOK4 UGP2 PTPRM MAST4 CFAP61 PRPF40B CLASP1 BCL11B DNAAF5 EEFSEC TOP1MT GALNT9 RNF103 TBCK POLD4 CELF1 ADGRG6 ST3GAL2 DIP2C DNAJC16 NOTCH4 C1QTNF1 COL23A1 AGK CCDC88C EPHA10 KIFC1 AP2A2 NEU3 TMC8 PPARGC1B GALNT18 ERBB3 USP34 ITPR3 GPM6A PEX10 PCDH7 COLEC11 FGF22 CANT1 TP53BP1 FDFT1 CACNA1F SEMA7A RBBP6 NCOA3 TOM1L2 PRRC2A C19orf47 NXPH3 CREBBP UVSSA PRKCA ITPR1 NCOR2 YTHDF1 CENPF NPAT HID1 MCC TPCN2 GRIK3 WDR90 GPSM1 DOLPP1 APTX PSME3 SYT1 HDAC4 ZNF830 NFRKB ERLIN2 SYNGR3 ACTN4 IPO11 CSNK1G2 MAML2
